Paper: PMC5410215
Source: Rummagene, which extracts columns of genes from supplementary tables. Genes are given as human symbols even where the study used another organism, and not in the table's order.

Column: 10549_2017_Article_4195.nxml--Subtype_2_MSL
Caption: Total RNA was isolated using the modified single step guanidinium thiocyanate method [**2**]  Gene list for validation of Taiwanese TNBC subtypeGene symbolECT2MTAPIQGAP3PRSS16ITGB8HLA-DQB1HLA-DQB2GSTM4NOP14-AS1
Genes (9): CCDC18, CD274, LAG3, NR2F1, PDCD1, PDCD1LG2, RAB27B, THSD4, TMPRSS2

Column: 10549_2017_Article_4195.nxml--Subtype_4_LAR
Genes (8): ARHGEF25, CD5, ESR1, GRTP1, HOXA11, KLRG2, NRIP2, SLX4IP

Column: 10549_2017_Article_4195.nxml--Unnamed_5
Genes (9): AR, CA12, DUSP4, EIF3F, EPB41L4A, NME1-NME2, PABPC1, RPSA, WNT5A

Column: 10549_2017_Article_4195.nxml--Unnamed_7
Genes (8): ABCA12, CDCA3, GPD1L, MLPH, SYTL2, TAF4B, TAP2, TMEM63C

Column: 10549_2017_Article_4195.nxml--Unnamed_9
Genes (8): ECT2, GSTM4, HLA-DQB1, HLA-DQB2, IQGAP3, ITGB8, MTAP, PRSS16
